Paper: PMC13187244 (part 1 of 2)
Source: Rummagene, which extracts columns of genes from supplementary tables. Genes are given as human symbols even where the study used another organism, and not in the table's order.

Column: 41392_2026_2766_MOESM2_ESM.xlsx-Table_S12-Unnamed_6
Genes (1265): FMNL1, LYRM1, SNX20, SLC45A3, P2RX7, B4GALT6, PLEK, AHNAK, CCDC12, MIS18BP1, EYA3, NFKBIZ, ARID5B, FOSL2, FGFR1OP2, PRAM1, TNK2, MFSD1, GATD3, MLLT10, PRSS1, DNAJC5, SRGN, TRIM25, CRISPLD2, HGF, MXD1, MAGIX, STXBP2, GAB3, AGO4, ELF4, BAALC, MAN1A1, UBR2, RGS18, HOXA9, LGMN, VPS37A, CDK11B, IRAK2, GTPBP1, GPR183, GTF3C6, STAG1, ELF1, CAT, NT5C2, NEK10, ORAI2, VAMP5, SSBP3, ARHGDIB, FTL, ANKRD61, TAGLN2, ERG, ARFGAP3, PRAG1, PIK3R1, RAB31, IL16, FAM107B, CRTAM, RALGDS, HIPK3, MAFB, PRRC2B, AKAP13, USF1, SASH3, SLC44A1, PPP1R27, MYCBP2, RANBP9, DHRS7B, SERPINB1, RHAG, ANKLE2, SPN, ANKDD1A, BCL2A1, LYL1, GALNTL5, KCNAB2, GSN, ENSA, EGFL7, MKNK2, NCF4, STAT5B, SLC4A1, NRROS, ARHGAP30, ALAS2, ARMC5, ALAS1, MLLT3, RNF8, MSL2, SIGLEC6, ANPEP, PHF12, ATXN1, BCL3, FIGN, EIF1, REPIN1, SAMSN1, DMXL2, FAR2, TRIO, KLF6, MAP3K5, LAPTM4A, TK2, RBPJ, TRIM8, MIDEAS, TM7SF3, TANC2, C1orf116, ARL4A, AKNA, ACTB, BAZ2B, IKZF1, BTBD19, RAPGEF1, ZNF648, CLK3, MAP1LC3B2, SDE2, NINJ2, CCN4, PIK3R5, KPNB1, GPR160, RTL5, UBASH3B, AMD1, RALGAPA2, DEDD2, FOS, RFX8, ABCB10, REXO1, PHF21A, GYPB, FGR, ZBTB7A, BMP2K, MPO, ZNF365, FCER1G, H2BC17, PTTG1IP, TARP, CDK6, LDHD, MTIF3, CCNA1, TNS3, ZXDC, USP44, SLC12A6, HBB, CMIP, UTRN, VCL, ASPH, PGAP2, MED4, DEF6, ARRDC3, ILRUN, PLIN2, KCNN4, GPR65, IKBKE, PNKD, RHD, LIMD2, SLC15A4, PROM1, PDYN, ATF4, SERINC5, FFAR2, IGSF6, EVL, NCF1, BNIP2, PTGER2, SMYD3, ITGB2, TUBA1C, BCL2, INPP5B, KLF16, GRAMD1A, ZC3H7A, IKZF2, STOM, H3C4, SCGB1A1, ACTL7B, TRIB1, ENTPD4, DENND3, DNAJC7, TALDO1, FKBP2, AVPR1B, ZNF438, SLA, PTPRE, FLT3, NAMPT, RSL24D1, H2BC5, ZNF865, NLRP6, TENT5A, CEP295NL, PTPN6, CD69, PDE7A, RHOA, DENND1B, LCP1, GYPA, C6orf62, IRAK3, DRC7, HBM, PPP1R15A, EHD1, LGALS3, FECH, S100A8, RNF24, INHBA, DNAJC1, ARID2, RNASEH2B, VCAN, FAAP20, ST3GAL2, ADORA3, SMIM3, RAB11FIP1, LARP4B, IRF5, CPAP, DYRK1A, ATG16L2, SH3GL1, MSI2, RHOF, IL6R, PLEKHA5, TFDP1, FTH1, KLF3, WDFY2, SLC24A3, TRMO, CLEC2L, TP53BP2, SELPLG, SOX4, MGAT1, ACTN4, CCND3, RBX1, IRF1, PLCG2, PIK3C3, RUNX2, IFI35, SCHIP1, COMMD3, SLX4IP, EVI2B, PPIAL4C, NBPF10, ARL6IP5, CITED2, COTL1, H2AC19, USP24, EIF3A, TRERF1, ETS2, ATP8B4, HCLS1, YWHAZ, TBCC, PRDM16, OSM, ROCK2, UIMC1, PIWIL4, CBFA2T3, ASMTL, CUX1, NFIX, PREX1, SH3BGRL3, EDEM1, UBE2D3, MS4A6A, TNRC6B, ADAM8, JARID2, SPEN, CLK1, RAB27A, LONRF1, EAPP, LRRC37A3, ALOX12, TCP11, CMTM7, CD99, ADGRG6, CD302, PTGES3, ONECUT2, MPEG1, UCK2, IL32, SLC37A1, E2F3, VAMP8, CDT1, IRF2BP2, C10orf105, CTSD, NKIRAS2, NACA, VASP, CCND2, PPP6R1, PRKACB, TMSB4X, ITPR1, MEF2D, GNA15, LDLR, KCNJ15, ARAP1, ATP6V0C, EMP3, F13A1, ARID1A, SLC22A16, DPYSL2, HDC, ST8SIA6, SKIDA1, SSPN, H3-3A, FRAT2, SORL1, TMEM230, STX11, ATG14, CAPZA1, CCDC97, KIT, MXI1, ZDHHC19, METTL2B, KLF9, FAM133B, SIK3, CST7, QSOX2, PDLIM7, DIPK1B, BMI1, HOXB8, IQSEC1, ARPC2, LLPH, CD44, REL, BAZ2A, GPX1, S100A9, STK10, MTG2, METTL22, FBXL5, AXIN1, KSR1, CD36, RBKS, RELT, UPP1, PARVB, RASSF1, LRG1, WDR45B, MGLL, TNFRSF1A, PRDM2, RUNX1, NOL7, RFX3, RTN4, GNAQ, DNAJB1, HK2, AP5B1, FYB1, MYO9B, CDKN1B, DOCK8, ARRDC2, AP3M2, LRRC8C, CORO1A, DAPP1, CD34, TAOK3, LRCH4, PRSS57, PTK2B, H2AC11, SH3KBP1, SLC6A6, HOMER3, ADRB2, MTF1, MCFD2, ECE1, MIB2, MRPS10, KLLN, ETV6, PLXND1, RAB8A, FOXO3, PPP3R1, GMFG, SPEF2, ZNF267, HK3, PSMB7, AQP9, CXXC5, SCARB2, ERLIN1, PALLD, HCST, SLC2A3, RASSF2, LATS2, FPR1, RARA, RBM39, BCOR, SSR1, ITGA9, RNF144B, LNPEP, ZNRF1, NEGR1, NR1D1, UBAC1, MYH9, TMEM140, ZCCHC7, CEP350, NFATC3, BPI, OAZ1, C3orf80, TASL, TIMP4, TOP1MT, TNFSF13B, ZNF445, MIDN, PGBD5, IER2, ZYX, TMEM154, LRTM2, TMEM53, JMJD1C, SLC38A10, EREG, COPG1, STAM, PPP4R3A, TAGAP, FAHD1, NCF2, TMBIM4, MLLT1, PREP, RIC1, PPP2R5C, CHSY1, KYNU, CAPRIN1, H3C15, RHCE, TNFSF8, MAPKAPK3, SPTLC2, TRAPPC3, TAL1, TBC1D14, FPR3, RBM14, ZBTB17, SIGLEC9, CYTIP, TBC1D2B, ADORA2A, SLC44A2, KRT80, UBALD2, MPP1, PRSS2, ZFP36L2, TMEM272, HBA2, BACC1, FOLR3, DYNLT5, RGCC, RNF44, H3C14, F11R, ICOSLG, RNF13, ZMYND8, HTR1F, SULT1A1, COX4I2, PLD1, PKDCC, SATB1, RASGRP3, CDKN2C, IL10RA, RAC1, RNF130, RNF10, PTMA, MYO1F, TMBIM1, CDH23, AGTPBP1, TXNRD2, CREG1, TGM3, CIMAP1B, SPIDR, STAT5A, BAHCC1, PPCDC, GYPC, GRK2, MAPK14, KLHL21, HNRNPA2B1, USP15, PLXNC1, URI1, HSPB1, SQOR, ARHGAP15, NR4A2, GCNT1, TET2, GSE1, CD180, CCL3L3, FKBP5, XBP1, KMT2E, ZC3H3, ADGRA3, CYRIA, PVALEF, MAPK13, VPS37B, CDC42SE2, SV2B, ZNF107, CD200, PSMG1, NPRL3, ANKIB1, MNT, HBE1, PROK2, UGP2, TRANK1, GALNT2, ANXA11, TNKS, WRNIP1, ELMO1, SPI1, GLIPR1, CD244, MBP, CLEC9A, DARS1, CEP170, TGFBRAP1, JAML, LAMTOR1, MACROH2A1, VPS53, H2AC6, ITM2B, LRRFIP1, SH3BP2, STXBP5, IL17RA, CSGALNACT1, UNK, FAM120AOS, ARHGEF2, GUCY1A1, CACNA2D4, GZMB, ARPC1B, IGLL1, PNP, HCK, PFN1, RCSD1, UBE2R2, SEMA7A, UGT2B11, EMC3, SUSD2, NCLN, GFOD2, ULK1, ARRB2, HOXA7, SLC39A10, DAGLB, GNLY, AZIN1, DDI2, FOXN2, NUMB, CIITA, SP1, BCL6, ZFP36L1, P2RX1, GANC, RNF220, ERN1, USP3, HLX, PIK3IP1, RNASE6, MOB3A, ACSF3, PRR16, SMCHD1, LITAF, NAGK, MCTP2, RAB24, IFNGR1, RASSF5, G0S2, SLC9A8, DNAJC5B, SLC9D1, CD300LB, NFE2, CASR, PDE4B, TESC, CCDC57, SLCO4A1, ANKRD28, ACTN1, FRY, MEF2C, NEDD9, N4BP1, SLC35B1, SLC36A4, RBM47, MYG1, PLEKHG4B, MSN, ARF1, ATG7, SH3BP5L, RBM38, WBP4, LMX1B, SMAD3, POU4F1, DUSP10, AMPD2, FAM78A, TSC22D3, ANP32A, RNH1, ALOX5AP, MAP3K1, PSMA1, ORAI1, POPDC2, STK4, INPP4A, BAZ1A, SLC38A1, AFF1, STN1, SERTAD2, PGM2, APOLD1, EMB, VPS37C, SAMHD1, H3-3B, PRDM10, GRAMD4, H2AC15, RIN3, FBXL20, NUDT4B, PAG1, PIEZO1, PTP4A2, PDZD8, PSMA6, PYGL, TEX44, LSM4, ESYT2, CD82, CAP1, SPTB, LIMS1, ALCAM, AMN1, CASS4, LCP2, PLEKHO1, EEF1A1, B4GALT5, SEMA4D, DMAC1, TOP1, E2F2, STOX2, PRTN3, BID, SLC26A8, XYLT1, FLI1, B2M, RHOH, PTPRC, TMEM127, INTS1, CD48, GDF15, TGFBR2, TXN2, PRKCD, GPCPD1, PILRA, INPP5A, SIPA1L2, FNDC3B, PLAC8, VSIR, IGF2BP2, SRSF5, LIG3, KDM6B, MN1, RTKN2, TXNIP, TYMP, PISD, TEC, TCF4, LAMP5, KLHDC7B, SKI, KAT2B, SERPINH1, TRABD, HEMGN, CHST11, SIN3A, TNRC18, GPR132, INO80D, ARL8B, CPEB2, BSG, MAPK8IP3, FIS1, OMG, HACD1, CLCN7, ARHGAP18, PLAUR, PTTG2, ATF7IP, ZNF804A, ARHGAP45, PTGER4, CAMKK2, GSG1, SDCCAG8, RAPGEF6, SLC25A19, CASP2, CD53, PCBP1, RNF19B, PCDH9, FOXP1, HNRNPA1, FNBP1, TAB2, COL14A1, CPEB4, GATA1, TFRC, GPR21, TAS2R38, PPIF, ZBTB16, ENTPD1, MBNL1, GPR107, SPMIP3, HACD4, USP32, TXLNB, SNX10, SH2B3, DNAJB6, TENT5C, ANK1, ATP2C1, RILPL2, IRAG1, ATXN7L3, XCR1, PGD, MACC1, KLRF1, CLECL1, CSNK1D, RACK1, ANKRD13D, RASA4, MACF1, APBB1IP, PACSIN2, SLC38A11, BBX, CDH1, UCP3, S1PR4, MNDA, CDKAL1, TET3, CFLAR, SPTBN1, CD7, SYK, TANGO2, CD14, ZNF429, B3GNT5, MAT2B, ZMIZ1, PGS1, GOLGA8R, RAB3D, DBNDD1, RHOG, IL1R2, INPP5D, GATAD2A, SEC11A, ST3GAL4, PRKCZ, LPP, SVIL, RASA3, FNDC1, THEMIS2, CCDC69, WBP1L, HOXB2, MYB, RNF166, RBMS2, NAB2, FAM117A, PTEN, NCK2, BCL11A, SLC25A37, GNA12, ISM2, ZFP36, QPRT, RHEX, PGAM1, ZNF609, OR4F5, PFKFB3, LPXN, CLEC5A, OGDH, DAD1, KIF3C, NFIL3, GLIPR2, GPR141, LIMK2, RFLNB, UGGT1, ST3GAL1, NOTCH2, MED11, GFOD1, KLF2, LAMB3, SPRING1, NDRG1, PRIMPOL, EPS8L3, GAPDH, TPM4, FGD4, MAP2K3, NUP153, INSR, CISH, TMIGD1, ARHGAP22, HMBS, NT5DC3, MYO18A, PTPRJ, PCNX1, HSPG2, DIAPH1, CYREN, CIRBP, SLC24A4, PRLR, PPM1F, LRRC10, CYFIP2, SLC2A5, TKT, CARD19, RIPOR2, ACTG1, RREB1, CRLF3, PARP4, SLC11A2, METTL21A, STK17B, ANXA1, TCIRG1, C3AR1, STK40, TMEM217, BANP, AZU1, NRIP1, SERPINB2, GFI1B, ELF2, EPGN, NEK6, PHF11, HOXB4, MDM4, RAD23A, JOSD1, IL4R, HNRNPU, CYB5D2, MYO1G, DPEP2, FAM9C, ANKRD11, PCMTD1, PPTC7, ZFPM1, GRK6, H2AC18, OTULINL, DUSP6, KDM4B, AUTS2, HSH2D, FCGR1A, BCR, TNFAIP8, CAPZB, CNOT6L, PRUNE2, H3C10, GPR68, ARHGAP1, ARHGAP9, ANTXR2, B3GNT8, MED13L, CLEC2B, MTURN, ACTR3, PLEKHG3, BIN2, TRA2B, PICALM, CNPY3, ADGRE5, ADCY7, ANXA2R, COMT, GNS, MECOM, IFNAR2, EPG5, CELF2, MAML3, DENND4A, RIPK1, NBPF14, SLC38A12, HIPK2, GPR18, FERMT3, RSAD2, BRI3, SLC14A1, ZBTB4, CROCC, MORN3, RABGEF1, PIM1, HDGF, ASH2L, FRMD3, PARP8, TUBB1, HDAC7, SNX5, FCHSD2, GMDS, DOP1B, IQGAP1, S100A11, AGTRAP, MRPL33, ITGA4, COL23A1, OR52W1, PXN, TGIF1, TNFSF10, CEACAM3, BORCS5, SLC7A5, IFI30, ATOSB, ZBED11, OR10P1, GCLC, PRKCB, DOT1L, ARHGAP26, LYST, MRTFA, LYZ, SLC22A4, CCDC88C, SLC1A3, PLEKHO2, CLEC2A, CYBB, PLXNB2, PKM, PIGU, RHBDF2, PBX3, ARHGAP25, CASP8, S100P, PIK3CD, CD74, TLR4, CTDSP1, RAC2, VEGFA, DNAJB12, OSBPL5, ZC3HAV1, RESF1, DUSP1, C1orf162, ZNF521, EHBP1L1, NABP1, PROC, RELL1, RUFY1, DENND4B, ODF2L, SNAI3, NRF1, GPR3, SKAP2, S100Z, FOXC1, CEACAM6, CTSB, FPR2, ZNF487, GRHPR, SMIM5, CEBPD, AEN, IFNAR1, NDUFV2, HSPBAP1, EPS15L1, H4C2, GAB2, RFXANK, PDIK1L, WIPF1, FBXO48, CNST, LMO2, TLR2, FHL3, SLC35H1, AAK1, UGT2B28, CXCR4, CSK, CNOT8, P2RY2, CXCL8, NTSR1, CPT1A, MAEA, LPCAT1, PTPN14, MLXIP, STAG2, MEIS1, CGAS, BSDC1, USP4, ELL, TRAK2, ZNF516, NCOA4, HIVEP3, MTX1, EPS15, SH2D3C, UPB1, GALC, NADK, ZNF217, ASPRV1, ZC3H4, LEPROTL1, ABHD2, OR51B4, IFNGR2, APMAP, KCNK5, LEPROT, ST8SIA4, FURIN, FAM110B, CTSZ, FUT4, SSH2, ITGAX, PRSS8, MAP3K8, RFX2, EED, SUCNR1, DHX34, CYTH1, GNAI2, IL1RAP, CENPS-CORT, DENND10, LYN, LSP1, GMPR, SMARCA2, CYP2A6, TPM3, LAT2, ITGA5, JAZF1, SLC22A11, CDC42EP3, NBPF8, MYL10, PSTPIP1, SCG2, PCM1, MREG, TBC1D5, SMAP2, TESPA1, APOBR, ARID1B, MPDU1, ANGPT1, RPS6KA1, UCN3, BHLHE40, ASAH1, PWWP2B, NBN, ZNF786, TLCD4-RWDD3, TMEM129, PXK, KAT8, LMNB1, GFI1, SDCBP, CTSS, XPO6, SAXO6, PIP4K2A, RASGEF1B

Column: 41392_2026_2766_MOESM2_ESM.xlsx-Table_S15-Table_S15_Differentially_expressed_genes_in_MOLM13_cells_ZMIZ1_inhibitor_SIH-001_4E_vs_DMSO
Genes (1894): ZNF449, NBEAL1, MRPS2, RALGPS1, EYS, MARCO, ZYG11A, LRRIQ3, PCMTD1, BTBD8, TNN, ZNF211, PAK1IP1, SPATA33, TANC1, SPA17, CPEB4, LRP2, IRF9, ERCC6, SSR2, HSBP1L1, USP51, BNIP3L, TAFA2, TLR2, SRC, SLC25A6, ASPNAT, SLC20A1, PLTP, TBC1D12, EEPD1, SHISA2, KIR2DL4, GSDMB, MTSS2, SECISBP2L, STX11, MT1E, STXBP2, THSD7A, ACOT7, YPEL5, SLC16A5, PSMG3, CTTNBP2NL, PTGS2, CSGALNACT2, CYP26B1, GAPDH, GRHL3, TBC1D4, TMEM169, CTU2, ZDHHC14, DTD1, MT1G, RFFL, CTSZ, GMNN, AGPAT4, ATRX, GAS7, MCUB, NPTX2, TXK, CSGALNACT1, PRAM1, INKA2, PDE4B, HSPA1B, ZNF555, PUM3, NEIL3, MAML2, HLA-A, ZNF699, ARHGAP10, PLEKHO1, RIN2, ACOT11, MND1, DRC10, TEKT3, CKAP4, JPH2, NPR3, POU2F1, SETD9, TMEM150B, SPNS2, SNAP23, TFR2, NUCKS1, TMEM201, SNED1, NOP14, RTL6, KRT18, CENPN, ZNF808, PTRHD1, CYP4V2, WDR27, NXPE3, NUDC, ATP8B4, AK5, KCNQ3, CDNF, SNRPD1, ZFHX2, KNOP1, ANP32B, ASAH1, EMILIN1, HMGB1, ACP5, FAM216A, ISM1, TRIM22, FTL, HSD3B7, ART3, LMNA, IRAK2, SERPINB6, NFAM1, TNXB, EFNB1, GABRD, PODXL2, APEX1, CCR1, VMAC, PPFIA4, ISOC1, SOX4, KCNK6, PRKCQ, CD276, PRDX4, LRWD1, TRIQK, RNASE3, ZNF217, ANGPT1, CHCHD4, BUD13, DAB2IP, P2RY6, KRABD2, DMWD, SMAD7, GFUS, PCDH7, CNR2, ARMCX3, FBXO30, ERV3-1, ZNF493, PDCD7, PRKAR1B, IL15RA, EPHA7, MRPS27, ELFN2, RGS8, ADAMTSL4, CLINT1, SAT1, SMYD2, UNC13B, MTTP, CACNA1E, MGAM2, ZNF736, MEGF10, BEST3, GAD1, LRRC36, ZNF770, CCDC107, IL12RB1, SLC25A5, NR1D1, RUVBL2, PRSS53, RAD51AP1, PLXNA4, BTG2, DQX1, RHBDL1, ZNF396, NCOA3, FTH1, HSPD1, B4GALT2, CDS2, CLPP, ZNF391, WDR31, CACHD1, UNC13D, IGF2BP1, MKNK2, HLA-DMA, MMP2, COL9A2, SDS, RNF175, DNAH12, RPP25, ACSM3, TRMT1L, STMN3, ANKRD36C, PNPLA7, CENPV, TSC22D2, RHCE, ZNF543, BMAL1, ZNF804A, ZNF337, CAPN3, TCTN1, SLC16A4, USP53, HOXB3, ADAM28, COPZ2, PCYOX1, SPAG7, PHF5A, MRPL23, CAMKMT, UFSP1, SMCR8, PCP2, PRMT1, NDUFS6, COL27A1, THEM6, TSPAN10, UBE2S, LZTS3, ALYREF, LPAR4, OSR2, RNF215, FOLH1, CPS1, EPM2A, LPXN, E2F2, NAV3, FAM89B, OTUB2, SLC44A1, RTN4RL2, ADRB2, ASPDH, THOC6, ATXN1L, TLCD2, CHCHD6, BDH1, DUT, CYLD, TP53INP2, C1QTNF6, WDR77, PCDHA4, EFEMP2, SGF29, POLR3K, RRAS, PWP1, GLCE, BMF, PDLIM1, THEMIS2, NCOA2, HSD17B14, SEMA6B, PRR19, ZBTB37, ERLIN2, TMEM178A, PSMB8, METAP2, NCR3, TPST1, ENO2, TELO2, CSF2RB, NDUFB6, DEK, HSPG2, ATP7A, AMY2B, GSTM2, FYTTD1, BTAF1, NME2, FBXW9, POLA2, GDF11, ADAP2, CLCNKA, AGXT, BBS12, BIRC7, VSIR, TINAGL1, RASGRP2, ST14, TRAIP, CCNJL, TTLL12, LYST, DDX10, SPON2, NDUFAF3, WT1, NENF, MBD5, CORO2A, SLC35F3, RALGAPA2, IRF5, SH3BP1, MT-ND5, PDF, MBD3, ADSS1, TNS1, CXCL10, KLRG2, DMXL2, PRSS12, OSM, GALT, TMEM45A, ANKRD13B, RAB3D, DOK4, ADCY4, PDSS1, TTN, ITPR3, CCT3, PIR, HAUS1, PRR36, C11orf96, CHST13, ZMAT3, ARID3B, ADGRA3, IDS, MATR3, ACBD4, GNB1L, SLC7A7, NHSL2, ZNF70, FARSA, TLR6, C19orf38, XKR9, DDX11, FAM81A, GPR155, FCGR2C, TFAP4, SH3BP2, GGCT, MCM4, IPCEF1, TSSC4, CHURC1, SULF2, DNAAF5, NR5A2, RAMP2, IGFBP4, ARAP3, ABCA1, MIS18A, PPP2R5B, CACNA1A, LRRC4B, SLC44A2, SLC29A2, ZNF334, H2AX, MT1X, PPM1E, SLC5A3, MT-CO1, HMX3, BANF1, POLR2J2, RESF1, CUEDC1, HHAT, RABEPK, PRIM2, ETFBKMT, PDE6H, SYNJ1, LY86, MYO1B, NAA38, ENKD1, RWDD2A, POLI, HINT1, RPUSD4, CSMD3, ROGDI, POLE2, POLD1, AMH, SYNE1, PCYOX1L, CEP72, MCM5, LMTK3, SCUBE1, RAET1E, LRRC34, SLC46A3, PEBP1, CDC50A, AP5B1, PTK6, RENBP, MUC20, BLTP1, LPCAT2, SLC26A4, STXBP1, PEAK3, TTC28, RIC1, PTPRB, B3GALT9, PFDN4, APH1B, INTS13, TBCEL, ZNF675, ADAMTS5, PACSIN3, PRKCZ, NPM3, TRAPPC6B, SERPINF2, CYB5R1, LYPLAL1, FRG1, SH2D4A, LHX9, PKIB, EYA4, RAG1, CENPM, RUVBL1, TTC23, GCNT1, CSF3R, TDRKH, CABLES1, SLC39A8, ADAMTS9, SNRPE, SPATS2L, WDR62, MARVELD1, RSAD2, CCNO, ATIC, RNF111, RIBC2, STRC, MDGA1, COL25A1, SLC25A24, NR2F1, KREMEN1, TMEM160, PPIH, GPX7, ATP2B3, SMAGP, ADAMDEC1, TGFBR2, ALDH16A1, SIAH3, KAZALD1, RBM19, RAB15, BRD3OS, NOXA1, FCGR2A, PRDM13, POLR2H, SORL1, NRARP, CTXN1, FADS3, IRX5, HIGD2A, SERPINF1, ZSWIM6, BAZ2A, SLC66A3, COL1A1, GINS2, MYC, PRR7, PQBP1, TYRO3, TMEM38A, SESN3, DYNLT5, PHLDB2, BBX, GPNMB, EPHB4, INCA1, EBF1, RBM47, PDCD2L, MSC, MIMS2, B3GNT7, KDM4D, SLC23A2, ATP5MC1, KANK3, NUTM2G, PTPRC, BRCA1, CHCHD3, TPRN, ATXN1, LACTB, RPS26, TSPOAP1, HAUS8, CEP83, MAPK13, BCL9L, DDX60L, CHRNA6, RPUSD1, SLC25A3, GAL, ELL2, ACCS, NOA1, KIT, PKMYT1, EBNA1BP2, ZNF484, MTMR10, ZNF689, KRT17, PINLYP, UTP18, ARRDC4, HDAC11, CX3CR1, WDR4, STAP1, ENTREP2, MATK, THBS4, PSMG2, PSMG4, HESX1, NOG, FAIM, BARX1, BIK, DNAAF10, CDK4, ADTRP, RHBDF1, GLB1L2, CACNB3, IGIP, MEI1, ZMYM1, UNC119B, METTL26, FCGRT, DUS3L, B3GALT4, SAE1, IL31RA, FAM20A, TNFRSF1B, ZNF805, TRIM13, C3orf18, PHF14, HSPB1, F11R, FGL2, LSP1, MTG1, KLHL28, COL5A3, LDHB, CACNA1C, SERPINB8, CLN6, NDRG1, RBBP8, OR52N4, DDX21, ECSIT, PLB1, EDEM1, BBS4, HBQ1, GPM6B, SNX18, SNTB2, DRC7, BRD7, CHST4, MEDAG, LIG1, ALOX5, DBF4B, MTX3, BICRAL, CPAMD8, TEAD4, UBE2H, ALS2, AP1G2, TLR4, CTSB, B9D2, IFITM1, RMP24, TSSK6, HSPA8, RAB8B, PSAP, GAS6, SLC25A26, ZNF300, MDM2, IQSEC2, PLXNA2, CBR4, LMTK1, PLCB2, HABP4, AGER, SAMTOR, TMEM92, OLFML2A, TNFRSF11A, UHMK1, VGF, RGS17, VAT1L, KLF13, AMN1, GRHL1, LEPR, TLNRD1, CPNE7, RPS6KC1, GADD45GIP1, FAM167A, BZW2, ZNF154, PTPRH, GRAMD1A, HASPIN, CNGA4, EIF2B3, CCDC150, NRM, EPHB3, PLD3, ALKBH6, MAD2L2, ALKBH2, HOXC4, RAD54L, PROX2, ULK1, RFC1, STAT2, SMC2, TFAP2A, AGT, TNFAIP2, RIMS2, SNRPF, GRINA, FPGT, MNS1, TIMELESS, ARL2, CD3D, CBX7, FAM222A, EPB41L3, COL8A2, MEAK7, CYBB, HSPH1, SIAE, SERPINI1, TTC21A, LRRC25, ABHD4, POLD2, EPB41L5, DISP1, FRY, MS4A7, WNT6, FAM168A, RBMX2, ZNF114, RIN3, MTHFD1, TTF2, NR3C2, UTP14A, BAG2, GP1BA, AAAS, IFRD2, HOXA7, TLN2, SPATA31C1, ZNF511, RASSF4, HAS2, CELSR2, MAP3K9, PPP2R3B, SFXN4, NDUFAF6, FEM1A, VWA7, TEX264, HELLS, ODC1, NEMP2, THOP1, XYLB, LTB, CTCFL, YPEL2, SLX9, TSC22D3, KIFC3, FBXL6, ZNF780A, POU5F1B, CLECL1, CDC42EP3, HIPK3, KLHL11, EIPR1, TERB1, ADCY5, TP53INP1, SOD1, C17orf113, UBE2T, VIT, C9orf78, NDUFS3, EIF5A, GINS3, CFAP70, REC8, ESYT3, TMCO4, SLC9A3, MEIS3, TNR, FAM174C, ZBTB34, LRRK2, CEACAM4, SERAC1, SPOCK2, NUFIP2, ALDH3B1, PES1, GCAT, FNDC10, TEKT5, FBXO43, SLC25A42, LATS2, CISD1, CCDC180, VASH1, RBAK, DENND11, ABAT, VCPIP1, SAMD10, BBS10, DNM3, SLC35F5, SLC8B1, ALDOC, RPL39L, IQCN, RASA4, NFAT5, FOXM1, LRFN4, TMEM52B, OTOGL, OVGP1, RGS18, ITGB2, PPP1R27, PARD6G, CHTF18, MCM7, CHI3L1, DSCC1, OR2J3, LRRC3, NOP56, ANKLE1, CRYBA4, HACE1, ABI3BP, GPCPD1, CTSK, POLR1H, ST8SIA6, TMTC3, ZSCAN30, FARS2, RIT1, B3GNT5, CYTIP, ANKRD36, SLC45A4, TMOD2, SAMD9, KIFC2, TUBA1B, TJP3, ZNF862, HSPE1, PDE7B, SPINDOC, SH3TC1, CEP152, DMXL1, LRPAP1, ZNRD2, SWT1, FANCC, TMC4, ZNF25, FAM110B, YJU2, DPYSL3, ZIC1, GPC1, SLC38A5, DMPK, TNFRSF8, BCAR1, PA2G4, CILP2, PAXX, RRP9, SNRPA, HMGA1, RECQL4, TLR1, PIK3R5, FERMT1, PTGER4, AP4M1, ACVR2A, SESN1, SLC22A23, PALM2AKAP2, ADAM8, AUNIP, PPARG, VARS1, C1S, MT-CO2, RNF11, HGH1, RAD51, TMEM255B, GM2A, MRPS12, TIGD6, ABTB1, CENPK, KRCC1, PCBP3, RWDD1, REM2, MYOM1, TEDC1, PGA3, C3, PDE4A, RASA4B, CENPX, RGS5, CASZ1, SORBS2, CNN1, MLXIPL, TGIF1, DYRK1B, APOOL, HERC5, TPGS1, BCL2A1, SET, U2AF1, ZNF844, SLC47A1, NINJ1, QTRT1, HMBOX1, SLFN5, LOXL2, ADRM1, ZNF703, RBMS2, ATP5F1D, HCFC2, TFE3, RNASEL, FGD2, GPR183, ZRANB1, DCUN1D3, SLC27A2, HAL, PYCARD, LAMC3, ZNF714, SP4, XRCC2, GREB1L, NEO1, VPS13A, PFAS, RAB3A, COPS9, ST3GAL4, CRISPLD2, SLC22A31, C11orf21, ATP6V1C2, FOXP2, PIWIL1, CUX2, SRM, B3GALT6, SLC6A8, GPR35, C9, F8, LSM2, TIMM13, SURF2, KHK, DNAJC2, PCNX1, KLF4, FRMD4B, CA13, PATL2, IRF6, LEKR1, MYO1G, BDNF, PPP1R3B, HMBS, FXN, NFIX, WDR90, TERT, DTL, ARMC6, PRR22, KIRREL3, ZC3H11B, RRM2, SLC33A2, WWC1, TMEM233, DNMT3B, ATP9A, SYN3, MS4A3, APAF1, CTSV, MCM3, C5AR2, MCIDAS, AGTPBP1, SKOR1, TNFRSF10B, MAST1, NPDC1, LSM7, MT-ND4L, RPP40, SNN, AKR1C3, CDH23, STAMBPL1, USP34, GOLGA8R, POLD4, APOBR, RBMX, OASL, HPDL, BEND3, PNPLA1, FLRT2, SLC4A8, ABCC6, KNL1, PDP1, LRRC63, PAIP2B, MMP19, MRTO4, STOX2, ATRIP, ZMYND12, PLXNB3, PRDM1, ANKRD63, CLN5, PGAP1, GIPR, PAN2, APOBEC3F, ITGAV, DOCK5, SORCS2, PGGHG, WNT2B, BCL3, SOS2, CBLB, USP44, PRPF40B, TRIM38, SRSF1, TSHZ2, MPZ, C6orf120, FAM9C, ZSCAN10, PILRA, C1RL, LY6G5B, SAMD8, KCNA3, TM7SF2, ACADSB, FILIP1, CTC1, MAPT, RSPO4, MT-ND3, ZNF721, ABHD8, MASP2, VPS37D, ZNF597, THG1L, FUCA1, ENPP3, FGF9, ACTG1, FABP5, USP13, KCND1, SAAL1, ST7, OTUD1, WNT10A, PRDM7, NTN5, CLEC17A, WDR18, CSPG4, MACROD1, ZNF414, TYMS, SOCS5, LACC1, RCC1, MEFV, CSRP3, ANTKMT, SOX5, HCK, SCMH1, RBM3, RTN4RL1, IDH1, HSPBP1, KBTBD3, PIAS3, FAM107B, FANCA, IL1B, CIART, RBFA, KDM6B, MFSD2B, LAS1L, PSMC3, NPW, MATCAP2, OR7D4, BHLHE40, KLHL27, CHAD, BACH1, OGFRL1, FXYD6, BASP1, FOSL1, E2F1, MRPS15, BBS2, RAP1GAP2, ATP1A3, DYNC2I2, KIF1B, HIP1R, PINK1, IL23R, TRAF1, ATP7B, PLXNA3, KCNE3, HES4, APOD, ASIC1, ZC3H12C, DDX19A, TMEM147, SAMD9L, P4HA1, POLR1G, NCS1, EGR2, CERS4, GOLGA8M, TMEM109, HEXIM1, DIXDC1, DNAJB13, HUNK, PSCA, POLR1E, CTSL, SIX2, EHD2, EPHB2, FAM199X, CENPS, FRS2, NEK10, DHRSX, ZC3H6, HAGHL, GIMAP8, ZNF428, LRP1, CA2, SPP1, KCNT1, TMEM67, ACTA2, ITGAX, YOD1, ANO5, COMMD4, TMEM8B, PLPPR3, UBTF, TMEM170B, ZNF585A, CCT7, DDX39A, SAMM50, CYP1B1, CCDC78, UBE3D, DTYMK, ACACB, GPANK1, ATOSA, CERCAM, MOSPD1, GRK1, M1AP, ITPR1, SAT2, THSD1, SAMD1, SRGAP1, ADAM17, SGIP1, CASK, GARIN1A, INPP4A, JAK2, CMKLR1, TNFRSF10D, C10orf105, BCL11A, GRN, FHDC1, LSM4, NAV1, GCDH, TMEM63B, FILIP1L, STARD4, ARHGAP26, DDN, SNX15, POU5F2, PSMG1, IFITM2, CPXM1, AHNAK2, CDC45, NMRK1, PAX5, FPGT-TNNI3K, SMIM3, ASB2, CARD9, SENP7, CSNK1A1, FCGR2B, PDE1C, RHBDD1, ABCB4, ARL17A, MEMO1, WNT5B, TOE1, CRYGS, PTPRO, PCTP, PPIA, KLF16, PTAFR, HRH1, CACNA1F, ZBTB7B, MYSM1, ZNF264, ABCA5, RAB37, PRDM8, LYRM4, PRCP, EXOC6B, LMO4, SAPCD2, KLHL13, TREM1, RHOV, BPI, RSRC1, PCLAF, CXCL8, HHLA2, SPATS2, ADAM9, HLA-F, MDK, NCAPH2, ABCF2, GAS1, CARF, PROS1, GK, RTN4R, PRIM1, FEZ1, TDRD9, PPP1R3E, RNF185, ITPRIPL1, PGLS, IL1RAP, CBS, LHFPL2, RP1L1, SLC29A1, ZNF311, H2AC6, FAM8A1, NEGR1, MAP1LC3B, ZNF697, ADAMTS17, HK3, DYNLT3, CENPH, FAM209A, TIMP2, NOC4L, UBE2W, FAM219A, ADGRE1, RADIL, DNAJC28, KDM8, RAB40B, SHOX, PAICS, TMEM182, HMOX1, MINAR1, PCSK4, ZNF621, NUDT8, NAA10, FIG4, SERINC2, HAAO, PCDHGC5, PTAR1, HSPA6, TCN2, ATG14, FANCI, TUBA3D, IL13RA1, ZNF641, AKR1A1, MRPL11, IRX3, MPZL3, CCDC34, DIO2, ALOX5AP, TUT7, MCAT, PLA2G15, PPP1R3A, FOXD4, ONECUT2, PRKAR1A, TMEM97, CDK20, POP7, NMNAT3, GPA33, ETHE1, AMIGO1, NFIL3, MRPL36, PARP1, PEMT, SUCNR1, PRR5, MT-ATP6, MZT2A, FGF6, NEXN, SIX1, FCAR, GMDS, NRDE2, MSTN, NAPSA, LCNL1, ZCWPW2, MEX3A, CCDC86, SOWAHD, PDE4D, SRD5A1, DMAC2, NLE1, CRACR2B, SLCO4A1, NFKBIB, NRBP2, L1CAM, KCNRG, AVEN, WBP1, KHDC1, HYPK, ALPK1, TLCD3A, NOD2, SERPINE1, NTHL1, TPP1, TLE6, CCND1, MAPK11, SEL1L, NDUFB8, LTC4S, SLC25A39, PTMA, AFF4, EXOSC1, TIAM1, PPP1R16B, IL16, NLRP1, CFLAR, PLXNC1, C21orf58, LYZ, OR10A2, CMSS1, SH2D3C, PTH1R, NDUFAF2, FSIP2, TANK, ITGAD, TGM2, GBE1, ZFYVE16, GARNL3, CFAP96, TWIST1, NT5C2, SFXN2, CDC6, HOMER2, MTURN, GCC1, RCBTB2, IL11RA, AZIN2, MED11, BTBD19, ZC3H12B, ANKRD36B, HYDIN, CHEK1, PIPOX, PCGF1, TRIR, TGFBI, ZNF624, WNT8B, CCDC18, PHLDA2, TIPIN, ADAMTSL5, COPE, UNG, PDGFA, SLC2A4, YPEL4, ZCCHC24, NUDT6, MARCKSL1, COL12A1, NUDT16, FNDC3A, CRYL1, SHFL, FGFR3, ANKRD24, SNAPC2, C9orf72, HSP90AA1, IRF2BPL, LYG1, SLC12A6, ATAD3A, DAPP1, CPNE3, BAIAP2, LPIN3, TINCR, LAPTM5, PRKAR2B, C1QBP, PIWIL2, HES6, FAM120B, PTGDS, MT2A, SRGAP3, HNRNPA1L3, PSME2, FAM227B, RADX, RRM2B, GNS, ZNF81, PAFAH1B3, IL6ST, FBL, MVP, ZNF189, HPRT1, CPNE1, DNMT3A, DNAJC1, ANXA2R, ELK4, CPD, EPAS1, KHNYN, PNP, ATOSB, KLHL6, CUTA, KIF26B, HES1, PUSL1, LRTOMT, ZNF461, PAX8, DNAAF9, CXCR4, CXCR3, SMAP1, PIWIL4, SIGMAR1, ZNF225, STRIP2, TONSL, SLC26A7, MR1, MRPL1, PIH1D1, COPS3, HSD17B6, IFIT2, NOXRED1, SLC43A2, MST1, C1R, IGFBP2, TOMM22, CLTA, KLHL3, ADA2, CCDC112, FJX1, RAN, DBN1, ALDOA, PLPPR2, CFAP126, RELL2, KIF9, UBTD1, RTL5, HOXC6, BBS9, LAGE3, ADCK2, CLVS1, LDHD, MYOZ3, CACNA2D3, CAD, HIVEP1, DPEP2, ZDHHC19, EPB41L4B, ABI2, EFCAB12, SOBP, TCP11L2, HLA-DOB, HMGCL, SEMA4A, TOMM34, ZNF596, MNDA, AOAH, TIPARP, ENPP2, KATNB1, CD247, WDR26, ZNF774, VWA5A, CDCA7, SIRPB2, MRPL4, PKD1L2, CLCN4, MPP7, NASP, RASGRP4, LRRC3B, P2RX5, RPP25L, KLHL23, DSE, SMIM10, MRPL12, MYT1L, NOB1, DEPTOR, MCM8, CAMKK1, CD101, SNRPD2, SNRPB, LGALS3, TSPAN31, CFD, XYLT1, SPDYE2, FBRSL1, TEDC2, KIF17, NARS2, TRAPPC2L, PTPN12, LCA5, SLC51A, PRKAB2, IL10RA, JAML, NPEPL1, ANO8, BTN2A2, ZBTB41, FSCN1, GIMAP2, ACSF2, COMT, GPR20, INSIG1, BEND6, NUCLEOLIN, KIAA0232, TOMM40, NUBP2, UNC5CL, CXXC4, HIPK1, TCOF1, TF, ADCY7, TGFBR1, NCF2, ZGRF1, MRPL54, FOXO4, FMNL3, ABCD1, H1-0, DNMT1, CDH24, PC, AKAP11, PHB1, GABRB2, FKBP4, MCM6, SLC5A6, ANKRD45, EXOC8, ZNHIT2, COPRS, CLSTN2, TIFAB, LIG4, CSF1R, PDK3, LGI2, FGF17, TRAPPC10, ARHGEF3, CD320, PSTPIP1, SAC3D1, GCNA, MYO15A, CTBS, DNAJB2, SLITRK4, ALG3, ELOVL1, SDCBP, SLC25A51, CYRIA, C9orf40, PIGR, RPUSD2, SOX18, DCTPP1, AHRR, GOLGA7B, SKIL, CCDC149, DNPH1, RANBP1, TRUB2, SYT11, PTGS1, POGLUT3, PSIP1, TIGAR, PEG3, RAVER2, AGMAT, NUP35, TTC8, CES3, SGTB, HTRA2, SPSB1, FAM131A, MRPL37, IFNAR2, BMP8A, ZSWIM4, APOBEC3G, MAP3K20, PNCK, TRPM8, ABCC2, CLSPN, PLEKHA8, HLA-G, KLHDC8B, MYL9, ZNF155, BFSP1, AHI1, MZT2B, GMIP, CCDC102B, KLHL30, ZNF382, ZNF93, NBEAL2, GALC, TIMM10, UBAP1L, SNX20, APOO, NME1, TBL1X, CALR, CACNA1D, TMEM221, LYAR, MOB3C, STXBP4, RBMS3, CBY1, HMX2, MRPS33, GOLGA7, ZHX2, P2RX1, OAF, CCR7, CKS1B, CDT1, ARL4C, NLGN2, ARHGEF10L, KLF10, RNF146, GABRA4, IQCK, CCDC85B, TFEC, EIF5AL1, CHAF1A, RHEBL1, AIP, ARMC9, ESF1, CENPP, NUP210, INSC, AKR7A3, SPR, HSP90AB1, PPP1R15A, UNKL, ERRFI1, ZNF197, LPAR3, GTPBP8, FHL1, AKNAD1, ATP6V1A, BIRC2, TAP2, PLA2G4C, KSR1, COL7A1, FOXF2, ANKRA2, POC1A, DLX3, TYROBP, CCDC61, RBFOX2, ITPRIPL2, PLP2, PLGLB1, DBNDD1, ZNF548, DOP1A, FMO4, SUSD6, APOBEC3H, GABARAPL1, ZNF117, SAMD11, WARS2, KIAA1191, PIK3CB, THBD, GTPBP2, FCN1, TRPA1, CALCOCO1, SMN1, ATG9A, NRXN3, UTF1, YPEL3, NPAS1, GRIN2C, PARP16, CTU1, KLHDC1, CTDSP1, CDKN1C, RBM14, ELAVL3, MGAT4A, SAXO5, TSPYL2, MTMR3, STK39, SLC26A2, EFNA4, SLC22A5, NCF1, URM1, FBF1, CEP70, BEST1, PRELID3A
